Paper: PMC9177085
Gene lists read by software from the paper's tables and supplementary files (Rummagene). Names were converted to human gene symbols, whatever the organism studied; row order is not kept.

Column: cm-95-80.nxml--Product_ID; cm-95-80.pdf-6-Product_ID; cm-95-80.pdf-7-Product_ID
Caption: We compared these PMLD with ANC of each brand by calculating the ANC/PMLD ratio (**Table IV**)  Price of the minimum labeled dosage and ANC/Price of minimum labeled ratio of tested samplesTabletsAC1AC2AC3AC4Effervescent tabletsAC5Oral suspensionsAC6AC7AC8AC9AC10AC11AC12
Genes (9): ADCY1 ADCY2 ADCY3 ADCY4 ADCY5 ADCY6 ADCY7 ADCY8 ADCY9
